Paper: PMC3094536
Gene lists read by software from the paper's tables and supplementary files (Rummagene). Names were converted to human gene symbols, whatever the organism studied; row order is not kept.

Column: 12013_2011_Article_9176.nxml--DUB
Caption: multiple mechanisms of its control, and several ones have been already described (reviewed in [**1**)  Review of characterized post-translational modifications (PTMs) of deubiquitinating enzymes (DUBs)A20Ataxin-3CYLDOTUB1Ubp-M (USP16)UCH-L1USP10USP25USP4USP44USP6USP7USP8USP28
Genes (11): CYLD, OTUB1, TNFAIP3, USP10, USP25, USP28, USP4, USP44, USP6, USP7, USP8
